Gene lists read by software from the paper's tables and supplementary files (Rummagene). Names were converted to human gene symbols, whatever the organism studied; row order is not kept.

Genes (272): LIPA, MAP3K5, MICAL1, SLC39A9, THRA, CSNK1G1, LYZ, SPHK2, DEF6, BRD3, TMEM258, GUSB, CKM, FCGR2B, ARK2N, CADM4, NCOR1, NASP, GPANK1, RMC1, SLC22A4, DVL3, PPP1R3B, CCHCR1, PRKAB1, TMED8, SAMD15, TNFRSF10C, SLC35A1, ZNF292, BTN3A2, VLDLR, ERI1, AKAP10, CD164, KANSL1, PRSS16, DDR1, TMC4, VARS2, ATF6B, PROCA1, SFI1, CXCR2, MTMR9, HLA-DRB1, TMEM69, TRERF1, CDK7, FDFT1, HLA-F, SLC35G5, PHETA1, SLC25A24, IFT38, PCED1A, HLA-C, HSPA1A, ZNF76, KCTD11, FHIP1A, HLA-DQA2, TOP2A, MED1, AAMP, MFHAS1, MS4A4A, RTF1, RPN1, ADORA2B, CERKL, ZMIZ2, SLC22A5, MSL1, ARPC2, NSF, SIRT3, CNIH4, LSM10, HLA-A, UPP1, DDAH2, CASC3, ABCC5, MMS19, LAPTM5, HNRNPH1, CCDC125, BEND7, ZSCAN26, RAD17, PPT2, ZNF786, SLC49A3, LY6G5B, ENTR1, ASH2L, GPBAR1, FRAT2, AGPAT1, GABBR1, JAZF1, ZNF165, DOCK8, AKR1A1, PIGL, STMN3, IFITM3, SNAPC4, HLA-B, FRS2, ACAP1, TET2, PTPN22, ABCF1, GDPD1, NFKBIL1, LEPR, NT5C2, ALDH8A1, REEP3, NELFE, RLIG1, SMPD2, CENPV, NCR3, ZFP57, AP4E1, FASTKD4, SMARCD1, SQSTM1, GSDMA, PPM1G, ARHGAP19, WIPF2, FLOT1, TBC1D9B, CCDC200, ERH, FBXO28, SETD2, RNFT1, BLK, MED24, MS4A6A, DAXX, INPP5E, XRCC1, DUSP12, BOLA1, HLA-DQA1, VARS1, RAB34, MYBPC3, TCF19, CXCR1, P4HA2, PIK3R3, WNT3, MERTK, STIMATE, LST1, USP32, PXYLP1, ORMDL3, SCAP, ABO, U2AF1, HBS1L, ENO1, ITPKA, ZNF512, TMEM259, IK, CARD9, ZKSCAN4, FKBPL, ZKSCAN3, FAM167A, UBXN2A, HLA-DRB5, PPP1R11, CREB5, KIF3A, EXOSC1, MTHFD2L, CCDC12, POLR1H, NLRP3, GTF2H2C, ARL17A, CYP21A2, C4A, RAPGEFL1, TCF7L1, CHSY1, COQ8A, DNASE1, SLC12A7, IER3, APOM, FADS2, KRTCAP3, NPAT, EGFL8, AHI1, NDFIP1, C4B, CSNK2B, NOXRED1, PGBD1, KRT10, CXCL8, RMI1, CLIC1, PRRC2A, MFSD2B, TRIM10, ZNF513, GSDMB, HLA-G, HERC4, TRIP4, SEC16A, FADS1, CLK4, AIF1, NRBP1, STARD3, BAZ2B, PGAP3, MS4A2, SAPCD1, PLEKHM1, CHD7, CA11, C1QTNF4, ADRB2, VIPAS39, TNXB, MAP3K7CL, TTC19, PTPRA, TAGAP, TRAFD1, IFITM2, RBPMS2, NEU1, PPP1R1B, PKNOX1, PSEN2, NOTCH4, ATXN1, SLC45A4, DIP2B, NEIL2, PNKD, LRRC37A2, AK6, GLCCI1, TNFRSF10B, VKORC1L1, SKIC2, LIMA1, IKZF3, ITGA4, NR1D1, ZNF282, LTA, YEATS4, SRRM5, ETHE1
Column: 41467_2022_34016_MOESM4_ESM.xlsx-NEUC-Gene_ID
Caption: 24 traits (Ntotal ≈ 5,600,000 without adjusting for sample overlap across studies, Supplementary Data **1**)  Supplementary Data 1

Genes (74): NELFE, ZFP57, FLOT1, C4B, CTSW, MICB, VARS2, LEMD2, WHR1, DDX39B, HLA-DQB1, HLA-DQB2, HLA-C, HLA-G, HLA-DPA1, TRIM27, LST1, LY6G5C, PPT2, NCR3, HSPA1A, HLA-DRB5, LY6G5B, PSMB9, MICA, MUS81, CSNK2B, BTN3A1, AIF1, HLA-DQA2, MSH5, PRRC2A, GABBR1, LTA, DDR1, VWA7, HLA-A, NOTCH4, HLA-DRB1, HLA-E, SAPCD1, CYP21A2, C4A, C6orf47, ATP6V1G2, MDC1, AGPAT1, HLA-DMB, ATF6B, LTB, APOM, TYK2, TAP1, IER3, FKBPL, HLA-DOB, HLA-B, POLR1H, DENND1B, EGFL8, POU5F1, RPS18, TRIM10, ZNF165, NEU1, CCHCR1, PPP1R11, NFKBIL1, HSPA1B, TCF19, FIBP, PPP1R18, HLA-DQA1, ABCF1
Column: 41467_2022_34016_MOESM4_ESM.xlsx-PSO-Gene_name; 41467_2022_34016_MOESM4_ESM.xlsx-PSO-Gene_ID
Caption: 24 traits (Ntotal ≈ 5,600,000 without adjusting for sample overlap across studies, Supplementary Data **1**)  Supplementary Data 1

Genes (128): WNT6, SUOX, HIPK1, UQCC2, LTA, DDR1, SAPCD1, ERBB3, PGBD1, HLA-DQB1, TNXB, MSH5, PPP1R1B, HLA-DMA, IFNGR2, PPT2, AGPAT1, HLA-DQA2, CD83, PHF19, ATP6V1G2, TMEM50B, C6orf47, TOP1MT, MANEAL, VARS1, FADS2, RPS26, HLA-DMB, TNPO3, LY6G5B, BCL2L15, BAK1, AFF3, HLA-F, HLA-DOA, AIF1, PADI4, SKIC2, GSDMB, ATP13A2, ORMDL3, DOK6, FCGR2C, BRD2, RPS6KA2, NCR3, HSPA1A, HLA-DPB1, CLIC1, FCRL3, CSNK2B, HLA-A, VWA7, PRXL2B, IKZF3, HLA-DQB2, PSMB8, UBASH3A, HLA-C, LTB, FADS1, HLA-DQA1, LDLR, POU5F1, ZBTB12, TAPBP, PGAP3, SF3A3, PTPN22, ATF6B, CUTA, SPRED2, TYK2, MMEL1, HLA-DRB5, WHR1, FKBPL, NEU1, PRRC2A, PSTPIP1, PFDN6, TPI1, NELFE, MICA, ANKRD55, LY6G5C, TXK, VARS2, HLA-DRB1, DDAH2, ABCF1, TRAFD1, INPP5B, TRIM27, ZBTB22, PRR14, APOM, SYNGR1, FAM167A, CCR6, RNASET2, MICB, RSBN1, QTRT1, RPS18, HSPA1B, POLR3H, TTC34, CXCR5, BLK, NOTCH4, CYP21A2, ITPR3, BAG6, C4A, MPIG6B, HSD17B8, DAXX, EGFL8, PADI2, DERA, KIFC1, CCHCR1, TAP2, HLA-B, PUS10, HLA-DPA1
Column: 41467_2022_34016_MOESM4_ESM.xlsx-RA-Gene_name
Caption: 24 traits (Ntotal ≈ 5,600,000 without adjusting for sample overlap across studies, Supplementary Data **1**)  Supplementary Data 1

Genes (127): HLA-DPB1, C6orf47, HIPK1, LTB, BAK1, PRR14, FADS1, ERBB3, EGFL8, UBASH3A, NCR3, HLA-DQB2, IFNGR2, CLIC1, MPIG6B, BRD2, PRRC2A, PGBD1, PGAP3, TYK2, HLA-F, SAPCD1, HSD17B8, AIF1, IKZF3, SPRED2, CXCR5, ZBTB12, WNT6, HLA-DQA2, CCR6, APOM, FADS2, ATP6V1G2, TNXB, HLA-DMB, HLA-DMA, HLA-C, FCRL3, PRXL2B, TXK, MSH5, CCHCR1, BAG6, NELFE, DERA, RPS6KA2, DOK6, HSPA1B, DAXX, NEU1, PFDN6, RPS18, CD83, PPT2, MICA, QTRT1, GSDMB, KIFC1, TRIM27, ORMDL3, TNPO3, HLA-DRB1, CUTA, HLA-DPA1, HSPA1A, TMEM50B, ATF6B, LTA, BCL2L15, MICB, POU5F1, SYNGR1, UQCC2, ABCF1, HLA-DQA1, POLR3H, VARS2, MMEL1, RNASET2, PADI4, AGPAT1, VARS1, PTPN22, FKBPL, PUS10, INPP5B, LDLR, HLA-DOA, NOTCH4, TAP2, DDAH2, ANKRD55, SKIC2, HLA-DQB1, TRAFD1, ATP13A2, SF3A3, ZBTB22, HLA-B, VWA7, PPP1R1B, CSNK2B, CYP21A2, MANEAL, TTC34, SUOX, WHR1, FAM167A, TAPBP, TOP1MT, C4A, HLA-A, BLK, AFF3, PSMB8, PSTPIP1, ITPR3, RSBN1, PADI2, PHF19, RPS26, DDR1, LY6G5C, TPI1, LY6G5B, HLA-DRB5
Column: 41467_2022_34016_MOESM4_ESM.xlsx-RA-Gene_ID
Caption: 24 traits (Ntotal ≈ 5,600,000 without adjusting for sample overlap across studies, Supplementary Data **1**)  Supplementary Data 1

Genes (46): MTRFR, CYP17A1, CHST12, PGBD1, APOM, ZNF165, SNX19, ZFP57, C4A, NEU1, EIF2AK2, DNPH1, CUL9, IRGQ, IER3, TYW5, HSPA1A, ATF6B, ZNF860, ZKSCAN3, NT5C2, AIF1, CCHCR1, VARS2, AKT3, ZSCAN9, BTN3A2, ATAD3C, POGZ, NELFE, C4B, TRIM10, ACTR1A, MRM2, PRSS16, CYP21A2, NEK1, AS3MT, ZKSCAN4, H4C12, GYPB, C2orf69, GATAD2A, FLOT1, TIMD4, PTK7
Column: 41467_2022_34016_MOESM4_ESM.xlsx-SCZ-Gene_name
Caption: 24 traits (Ntotal ≈ 5,600,000 without adjusting for sample overlap across studies, Supplementary Data **1**)  Supplementary Data 1

Genes (47): TYW5, PTK7, ATF6B, GATAD2A, CHST12, GYPB, AKT3, ZKSCAN4, MRM2, IRGQ, NELFE, ZKSCAN3, ZFP57, ZSCAN9, PRSS16, ACTR1A, TRIM10, HSPA1A, POGZ, C2orf69, AS3MT, MAIP1, ZNF860, TIMD4, PGBD1, CCHCR1, IER3, ATAD3C, NT5C2, DNPH1, CUL9, C4A, EIF2AK2, MTRFR, C4B, CYP17A1, AIF1, SNX19, CYP21A2, BTN3A2, NEK1, VARS2, ZSCAN26, FLOT1, NEU1, APOM, ZNF165
Column: 41467_2022_34016_MOESM4_ESM.xlsx-SCZ-Gene_ID
Caption: 24 traits (Ntotal ≈ 5,600,000 without adjusting for sample overlap across studies, Supplementary Data **1**)  Supplementary Data 1

Genes (92): HLA-E, ZKSCAN4, IL12RB2, HLA-DMA, HSPA1A, FLOT1, PGBD1, IER3, PRSS16, PHRF1, NFKBIL1, HRAS, PPT2, ZNF165, VARS1, NCR3, PXK, CYP21A2, HLA-DOB, UBE2L3, SLC35G5, MAST1, NELFE, BTN3A2, ZKSCAN3, H2BC5, ZFP57, CCHCR1, IRF5, H2BC17, APOM, ZBTB12, HLA-G, C4B, SMG7, DRD4, MSH5, LTA, TRAFD1, ATAD3C, SNRPC, TYK2, RASSF7, HLA-DQA2, SKIC2, BCL2L15, PPP1R18, TMEM80, OR2B6, TRIM10, H4C12, IKZF3, MTMR9, MICA, GPANK1, PRRC2A, POLR1H, HLA-DRB5, C4A, IKZF2, HLA-C, FKBPL, ABT1, TNPO3, H3C4, NOTCH4, BLK, GABBR1, BAG6, POU5F1, ATF6B, HLA-DQA1, LY6G5C, PTDSS2, RPP14, AIF1, NEMP2, MPIG6B, ZSCAN9, PPP1R3B, TAP2, HLA-DRB1, C6orf47, SPRED2, LY6G5B, NEU1, VARS2, TNXB, ORMDL3, CLIC1, EGFL8, FAM167A
Column: 41467_2022_34016_MOESM4_ESM.xlsx-SLE-Gene_name
Caption: 24 traits (Ntotal ≈ 5,600,000 without adjusting for sample overlap across studies, Supplementary Data **1**)  Supplementary Data 1

Genes (91): NOTCH4, VARS2, HRAS, UBE2L3, VARS1, TYK2, MAST1, LY6G5B, H3C4, ZKSCAN4, SLC35G5, ZSCAN26, SMG7, PTDSS2, IKZF2, EGFL8, HLA-DMA, ATAD3C, PRSS16, MPIG6B, PHRF1, BTN3A2, APOM, AIF1, NCR3, HLA-DOB, LY6G5C, PRRC2A, C6orf47, PPT2, LTA, ATF6B, ABT1, OR2B6, GABBR1, PPP1R18, HLA-C, TMEM80, ZNF165, BCL2L15, PXK, ZSCAN9, HSPA1A, FLOT1, ZFP57, ZKSCAN3, TRIM10, SKIC2, C4B, POU5F1, HLA-DRB5, H2BC5, IRF5, C4A, PGBD1, MSH5, NFKBIL1, FKBPL, BAG6, HLA-G, DRD4, SNRPC, NEMP2, PPP1R3B, HLA-DQA1, RPP14, FAM167A, NELFE, GPANK1, HLA-E, ZBTB12, TNPO3, CYP21A2, HLA-DQA2, TAP2, TNXB, IL12RB2, NEU1, CLIC1, TRAFD1, BLK, IER3, MTMR9, CCHCR1, MICA, HLA-DRB1, IKZF3, SPRED2, RASSF7, POLR1H, ORMDL3
Column: 41467_2022_34016_MOESM4_ESM.xlsx-SLE-Gene_ID
Caption: 24 traits (Ntotal ≈ 5,600,000 without adjusting for sample overlap across studies, Supplementary Data **1**)  Supplementary Data 1

Genes (441): RHOU, PAF1, WDPCP, HIF1AN, ANKFY1, HK2, HCN2, MMP19, MPZL3, RRP1, CYTH3, CCNA1, MBD5, IER5, PPP2R2D, PELI1, INPP5K, GLB1L2, ARL17B, SENP1, BCL11B, C22orf39, CCDC92, CDC50A, COMMD3, TCTN1, VPS35, RAE1, FLCN, DCUN1D2, SERINC5, BRMS1L, NLRC4, LEF1, ST6GALNAC1, MCF2L2, SMC4, AKAP1, EGFL8, MAST1, ZNF26, LIM2, ZNF232, TRAF3, TAS2R4, BUB1B, NLRP2, JMJD7, SHF, ZNF649, LY96, C4orf46, INPP5A, LGALS9B, FAM177A1, SLFN14, GAPVD1, PLEKHA5, ZNF19, ST7, DCP1A, TAF1C, RIPK3, NFU1, AZIN1, GALM, GTF2E1, NAXE, GLUL, PTPRJ, BKGD, PARP10, RAB6A, KDSR, DBF4, POFUT4, HMGN2, FAAH, PIBF1, S1PR3, ABLIM3, GGN, RNF139, XCR1, ATL3, GALNT14, BCL2L1, NAV1, TPRG1, PELO, IFT74, CDKN2AIP, ERCC5, LARS1, VDAC2, MCC, ZNF284, WFIKKN1, ELOVL5, NR1H2, DDX51, VCP, SPATS2L, SYCE1L, ZNF749, TNS3, NAT14, SEC23B, MED1, CLP1, ACSL1, TMEM140, CNNM2, TPRG1L, POLDIP2, GID8, CXCL8, C2orf42, FGL2, SLC16A1, MYBL1, AQR, SATB1, DIPK2A, DISP3, NPEPPS, ZNF473, MS4A4A, TMED5, JOSD1, NOL9, ABCA5, DHRS7B, OXNAD1, SERPINI1, UBAP2, CD248, LTBP1, KYAT3, DDX43, MEGF9, MTHFR, TBL2, ZBTB48, VIT, POLR3E, ASAP3, POLR3H, UBXN1, ERCC6L2, ZFPM1, OTUB1, TICRR, SGSM3, MYO1C, DCAF13, MALSU1, P2RY2, GRIP1, STIP1, TCL1B, RRP8, ANKRD44, PEX2, ZNF521, KPNA4, KIF15, SNX5, PGAP2, NR3C1, ZNF680, METTL5, DHX34, TPCN1, DENND5B, CCNL1, PTGES3L, RASSF2, CCDC13, NDUFS4, ZNF84, RANBP2, NNT, ADAR, KLRG1, MRPL35, ZNF697, KLHL9, CHMP3, ST3GAL2, LCMT1, ZFHX3, KIF3A, ADRM1, FBXL17, LUZP1, CENPO, TRAF1, ESCO2, COMT, CPEB4, GTF3C6, ADAMTS6, CCDC180, MTHFD2L, ADCY3, ADGRA3, RPS6KA2, LYRM9, MON1B, ITSN2, STARD10, TAF5, ZNF276, ZFAT, GPR150, GIT2, MDH1, CIRSR, CLASP1, RIPOR2, TTF1, GIMAP2, SOS1, EIF4ENIF1, DNAJC6, TCF7L1, ZCCHC17, MTPAP, KLHDC3, UBXN4, HELB, KBTBD6, ZNF174, NSUN5, LURAP1L, EFR3A, KLK2, THOC7, ZBED4, TMEM170A, HLA-E, ENDOV, TXLNA, CHST2, CSK, TM6SF1, LACTB2, FAM120B, TMUB2, SCML4, FANCL, GRAMD2B, PVR, RGMB, SIRPA, ST7L, ERN1, SGO1, PBLD, CRISPLD2, GALNT7, ERI2, HOXA2, RCN1, CKAP4, MRC2, H3C4, MBOAT4, DFFB, PRKCQ, TTL, SERF2, ING2, IRAK1BP1, PARG, CYREN, INTS14, CYP17A1, NUS1, IFT88, ZFP2, SUSD6, AURKB, NFAT5, VWA8, ZNF839, STAU1, ZMIZ1, SAE1, MTMR12, DIP2B, RPL14, DHTKD1, LMF2, SEBOX, ARRDC2, CNTRL, CAMK2G, GSTP1, ZSWIM1, HID1, P2RY12, CCDC6, PAK1IP1, ARRDC1, SH3PXD2B, CCDC18, PLA2G4B, TTLL7, TMEM170B, EREG, WBP11, USP44, TTBK2, ZNF496, HDLBP, PIGF, SPOCK1, DGCR8, COX7A2L, HP1BP3, CTNNBIP1, PLXNA1, ORAI3, BAG4, ELFN2, DDX31, RRP1B, TMEM42, PLCD3, RALGAPA2, MYOZ3, MBLAC2, KAT6B, TAGAP, TBX21, HOXA5, NSF, GALNT4, LY6G5B, MGAT2, GOLIM4, ZNF589, DNAJB12, EVI2B, ARID1B, H2BC18, ATP5IF1, ZMYND10, EBLN2, FKBP1C, KRAS, HNRNPUL1, MIMS1, LLGL1, PREX1, CDC16, ESPNL, MYO18A, MACROH2A2, LBH, GPR155, SULT1A2, ZNF74, MDH2, RBPMS, NF2, PRDM2, BABAM2, CATSPERQ, SBNO1, KBTBD8, C17orf67, GPR61, TBC1D24, TRIM59, DPYD, TIA1, SIPA1L2, HNRNPH3, BTBD3, ZNF519, SLF1, FAM194C, PLPPR3, RHEB, AHRR, STX7, STK17A, ANKRD26, IFT22, PRKD3, DCAF16, SNX2, DHDH, PHIP, USP45, OXER1, MEMO1, IFI27L2, BUD23, ANKHD1, PPP1CC, CMTR2, GLI1, TMEM40, CCR5, GCNT7, NLE1, SLK, CARS2, PLOD2, B4GALT3, TMCO6, GPR141, CEMIP2, CD63, KCTD20, IER3IP1, TARS3, ZNF326, SPINDOC, PPFIBP1, NRBP2, IPO8, TLNRD1, GLDC, MAPKAPK5, PLEKHA6, LTV1, GPLD1, HLA-B, THADA, SWI5, C5orf22, MAP3K4, SPCS1, C18orf21, SNAPC4, LACC1
Column: 41467_2022_34016_MOESM4_ESM.xlsx-SYTP-Gene_name
Caption: 24 traits (Ntotal ≈ 5,600,000 without adjusting for sample overlap across studies, Supplementary Data **1**)  Supplementary Data 1

Genes (437): CYTH3, DCAF13, BABAM2, HELB, OXNAD1, SBNO1, NLE1, SUSD6, LY6G5B, C18orf21, SHF, NDUFS4, BAG4, KLHDC3, ZFPM1, TTL, TRAF1, STAU1, ERI2, CRISPLD2, LUZP1, KLRG1, PHIP, PBLD, LMF2, RHEB, ST3GAL2, HLA-E, LCMT1, ZNF84, PEX2, TCF7L1, HLA-B, CMTR2, MED1, GPR150, CNNM2, MAPKAPK5, HNRNPH3, PLOD2, FAM120B, MTHFD2L, SNX2, RBPMS, DIP2B, KLK2, GALNT4, SPOCK1, IPO8, MBD5, WDPCP, ZMIZ1, SIRPA, CD248, ZNF519, ANKFY1, DHRS7B, TMEM40, ASAP3, DGCR8, ARID1B, EIF4ENIF1, RHOU, ARL17B, PLA2G4B, MRPL35, WFIKKN1, SYCE1L, MTHFR, MBOAT4, CCDC92, ELOVL5, NR3C1, MALSU1, PLCD3, TXLNA, PTGES3L, PIGF, ZFHX3, PRDM2, SIPA1L2, HID1, ADGRA3, IFI27L2, ZFP2, HIF1AN, CAMK2G, MON1B, FKBP1C, ZNF589, TMCO6, GTF2E1, GIMAP2, SENP1, SNAPC4, KIF15, HOXA2, CDC16, SERINC5, GALNT14, PLXNA1, B4GALT3, NF2, RGMB, NAXE, CDC50A, BCL2L1, LACC1, KAT6B, ZNF74, ZNF749, THOC7, FAM194C, FGL2, EGFL8, POLR3E, CARS2, MACROH2A2, AURKB, DIPK2A, COX7A2L, TBC1D24, ATL3, MYO1C, NSUN5, ZNF521, LIM2, HK2, GLDC, IER3IP1, DDX43, SPINDOC, DENND5B, H2BC18, SPCS1, ZNF496, BTBD3, NRBP2, TAS2R4, ELFN2, AKAP1, JOSD1, GPR141, SEC23B, MRC2, TRAF3, NLRC4, GOLIM4, MTPAP, DISP3, TIA1, DCUN1D2, PAK1IP1, STARD10, KLHL9, UBXN4, ESPNL, HDLBP, CCNL1, CD63, NAT14, GPR155, PPP1CC, DHX34, AZIN1, GID8, PRKCQ, METTL5, ANKRD26, FLCN, MPZL3, IFT22, RPS6KA2, SGSM3, IER5, CNTRL, P2RY2, CYREN, GSTP1, TLNRD1, ZNF473, DPYD, SGO1, DDX31, SWI5, FAAH, FANCL, C17orf67, RAE1, ZNF284, IFT88, GLUL, ORAI3, ST7L, GPR61, ZNF326, ARRDC2, P2RY12, VIT, GTF3C6, OXER1, IFT74, GCNT7, CPEB4, LYRM9, NFU1, TBX21, ING2, ABLIM3, CENPO, LTV1, MCF2L2, ERCC5, INPP5K, ST7, TTBK2, EVI2B, SMC4, KIF3A, ZFAT, TBL2, RRP1B, TNS3, PELO, SLFN14, SLF1, MEMO1, LARS1, TPCN1, COMT, INTS14, SULT1A2, MCC, CTNNBIP1, ZNF174, CSK, NR1H2, BUB1B, EFR3A, H3C4, DBF4, CIRSR, NNT, TMED5, ZBED4, LTBP1, PIBF1, TTLL7, CKAP4, SAE1, TMUB2, KBTBD6, ST6GALNAC1, SCML4, CHMP3, CXCL8, USP44, USP45, PRKD3, DFFB, ZNF649, ENDOV, MYOZ3, SERF2, AQR, VPS35, MEGF9, GRIP1, MBLAC2, GALNT7, KYAT3, SERPINI1, PELI1, MGAT2, STK17A, GPLD1, FBXL17, UBAP2, DNAJB12, TPRG1, HOXA5, PARP10, SH3PXD2B, ZMYND10, PLEKHA6, IRAK1BP1, PAF1, DDX51, SATB1, EBLN2, TTF1, ANKHD1, VCP, KRAS, ZNF232, DCAF16, TRIM59, NSF, MMP19, ERCC6L2, CEMIP2, CCDC13, ZCCHC17, COMMD3, CCDC180, RRP1, CHST2, LBH, ZSWIM1, TARS3, TICRR, NPEPPS, THADA, OTUB1, TM6SF1, NLRP2, EREG, ADCY3, CLASP1, RIPOR2, VWA8, PGAP2, ITSN2, ZNF19, NFAT5, GAPVD1, JMJD7, BRMS1L, ABCA5, POLR3H, LURAP1L, DHDH, VTN, ESCO2, POLDIP2, LLGL1, WBP11, CDKN2AIP, MAST1, PPFIBP1, GRAMD2B, RASSF2, TPRG1L, TMEM140, TMEM170A, GGN, MIMS1, STX7, ERN1, PPP2R2D, C2orf42, FAM177A1, NOL9, LGALS9B, PTPRJ, C4orf46, LACTB2, PLPPR3, ANKRD44, KCTD20, ACSL1, ADAMTS6, INPP5A, VDAC2, MDH1, LEF1, ZNF680, RAB6A, GLB1L2, RIPK3, TCL1B, CCDC18, C5orf22, GIT2, C22orf39, BUD23, RALGAPA2, GALM, ATP5IF1, ZBTB48, PARG, RCN1, STIP1, KPNA4, NUS1, SNX5, ZNF839, MTMR12, HMGN2, PREX1, GLI1, KBTBD8, XCR1, MYBL1, ZNF26, TMEM42, TMEM170B, POFUT4, CYP17A1, CCDC6, BCL11B, TAGAP, SLK, HCN2, RANBP2, AHRR, DHTKD1, MS4A4A, KDSR, RRP8, TAF5, SPATS2L, PLEKHA5, CCR5, NAV1, DNAJC6, ZNF697, LY96, CLP1, PVR, CCNA1, MAP3K4, ZNF276, SLC16A1, UBXN1, MDH2, BKGD, TCTN1, TAF1C, ARRDC1, ADAR, RNF139, SOS1, ADRM1, HP1BP3, HNRNPUL1, RPL14
Column: 41467_2022_34016_MOESM4_ESM.xlsx-SYTP-Gene_ID
Caption: 24 traits (Ntotal ≈ 5,600,000 without adjusting for sample overlap across studies, Supplementary Data **1**)  Supplementary Data 1

Genes (40): FLOT1, TAP2, LTA, C4B, HLA-DOB, C6orf47, VARS2, AGPAT1, BRD2, MICA, DDAH2, APOM, HLA-DQA1, SKIC2, HLA-DQB1, VWA7, HSPA1A, CLIC1, HLA-DRB5, TRIM10, CYP21A2, ATP6V1G2, HLA-DQA2, DDR1, HLA-DOA, ZBTB12, MPIG6B, PFDN6, HSPA1B, HLA-DRB1, ATF6B, IER3, ABCF1, HLA-DQB2, BAG6, HLA-DMB, CCHCR1, NEU1, C4A, FKBPL
Column: 41467_2022_34016_MOESM4_ESM.xlsx-T1D-Gene_name; 41467_2022_34016_MOESM4_ESM.xlsx-T1D-Gene_ID
Caption: 24 traits (Ntotal ≈ 5,600,000 without adjusting for sample overlap across studies, Supplementary Data **1**)  Supplementary Data 1

Genes (77): MAFK, ZMYND10, FBXW7, UBXN11, TAP2, WDR97, TOP3B, MBTD1, SPCS1, VKORC1L1, VAT1, PAFAH1B1, EHMT1, KBTBD4, HHEX, ST7L, TARDBP, GPSM1, TEKT2, CCDC61, TMEM258, NUDT5, KRABD5, SNAPC4, HPDL, SLC25A36, PTPN6, KLHL42, BRAT1, PEAK1, C19orf47, GGN, FAM228B, TRANK1, SKIL, SDAD1, KMO, CAMK1D, DSP, CCDC12, PAF1, PSMA6, NUDT14, TAF4, STARD3, SPEN, ACADVL, DMAC2, WDR82, TP53INP1, MTG2, ANK1, C1orf74, GADD45GIP1, MTRFR, RCCD1, SYN2, TCF7L2, PPM1F, DERA, NFE2L1, HIF1AN, TRIM11, FGFBP3, MUTYH, HSPBP1, AP3S2, MTCH1, CDKN1C, PSRC1, GGT7, C1QBP, CCDC97, DNLZ, DDX42, NDOR1, DPEP3
Column: 41467_2022_34016_MOESM4_ESM.xlsx-T2D-Gene_name
Caption: 24 traits (Ntotal ≈ 5,600,000 without adjusting for sample overlap across studies, Supplementary Data **1**)  Supplementary Data 1

Genes (78): KMO, PAF1, HHEX, BRAT1, DNLZ, MTCH1, SNAPC4, UBXN11, GADD45GIP1, ANK1, AP3S2, EHMT1, TRANK1, HPDL, DPEP3, MUTYH, ACADVL, KLHL42, TAF4, GGN, TEKT2, SEM1, C19orf47, TAP2, CAMK1D, MBTD1, PSMA6, GGT7, PSRC1, HIF1AN, GPSM1, HSPBP1, TARDBP, SDAD1, SPCS1, PTPN6, STARD3, SLC25A36, TMEM258, TCF7L2, CCDC97, MAFK, DMAC2, CDKN1C, MTG2, KBTBD4, VKORC1L1, DERA, PEAK1, NUDT5, NFE2L1, MTRFR, NUDT14, ST7L, WDR82, FGFBP3, C1QBP, TP53INP1, SYN2, DSP, NDOR1, C1orf74, SKIL, KRABD5, CCDC61, SPEN, TRIM11, TOP3B, RCCD1, ZMYND10, PAFAH1B1, WDR97, PPM1F, VAT1, CCDC12, FBXW7, FAM228B, DDX42
Column: 41467_2022_34016_MOESM4_ESM.xlsx-T2D-Gene_ID
Caption: 24 traits (Ntotal ≈ 5,600,000 without adjusting for sample overlap across studies, Supplementary Data **1**)  Supplementary Data 1

Genes (123): HLA-C, NEIL2, INTS10, CBY1, HHEX, PMM1, LPL, C4A, RFESD, TRIM74, BCKDK, VKORC1, SPEN, RNF214, GIMAP2, MYO1F, MYO18A, ZNF486, ZNF335, EFCAB13, HYPK, FOSL2, LCMT2, CAD, ZNF513, MAP1LC3A, SLC39A1, KRTCAP3, CGREF1, TCTN1, PAFAH1B2, CFAP119, MAN2A2, BACE1, NEU1, SETD1A, FADS2, NDUFA13, ATRAID, HSD3B7, NOTCH4, BUD23, ZNF69, LY6G5B, GPN1, RANBP10, MESD, BCL11B, MMP9, CSGALNACT1, NR1H3, VARS2, NCR3, ANKFY1, HLA-DRB1, ZNF664, CCNA1, KLRG1, HSD17B13, PABPC4, HDLBP, BCL7B, BABAM2, SLC35G5, IER3, CETP, LTA, BUD13, MFAP1, SUPT7L, DOCK7, ATP6V1B2, NFKBIL1, ATF6B, TMEM258, HLA-DRB5, FADS3, FADS1, PCSK7, DDR1, FLOT1, DDAH2, AQR, GATAD2A, HAVCR1, GPANK1, VARS1, MAU2, TAP2, BNC2, PCIF1, PPM1G, TAGLN, STX1A, POU5F1, ZNF512, NRBP1, ZNF668, ATXN2L, PHKG2, CCDC92, SAE1, ZNF697, MAPDA, CILP2, C6orf47, SLC5A6, CYP21A2, MAPRE1, SIDT2, HSPA1B, PCBP4, ATG4C, CRLF1, C4B, LPAR2, ZNF93, SNX17, ZPR1, ABHD10, APOM, EMILIN1, PPP2R2D
Column: 41467_2022_34016_MOESM4_ESM.xlsx-TG-Gene_name
Caption: 24 traits (Ntotal ≈ 5,600,000 without adjusting for sample overlap across studies, Supplementary Data **1**)  Supplementary Data 1

Genes (124): POU5F1, ZNF486, HSD3B7, PPP2R2D, MFAP1, PABPC4, NPIPA5, MAPDA, PAFAH1B2, ZPR1, NRBP1, ZNF93, HLA-DRB5, ZNF512, RANBP10, NPIPA1, BCL7B, MYO1F, GIMAP2, ATP6V1B2, ZNF668, VARS1, HYPK, SUPT7L, C4B, NCR3, FADS2, TMEM258, BNC2, PMM1, LPL, CRLF1, C6orf47, MMP9, ZNF69, CCDC92, INTS10, HSPA1B, NEIL2, PCIF1, HAVCR1, SETD1A, CILP2, RFESD, BCL11B, BUD13, CBY1, ATF6B, PHKG2, MAP1LC3A, EMILIN1, CGREF1, ZNF335, SLC39A1, LPAR2, GATAD2A, BCKDK, ZNF513, DDR1, HLA-C, FADS3, BUD23, SLC35G5, HLA-DRB1, ABHD10, SIDT2, RNF214, ZNF697, TAP2, TCTN1, LTA, MAU2, EFCAB13, CCNA1, GPANK1, SLC5A6, ANKFY1, STX1A, ATRAID, HSD17B13, NOTCH4, DOCK7, IER3, BABAM2, TAGLN, ATG4C, GPN1, LCMT2, SAE1, CYP21A2, LY6G5B, FLOT1, CAD, MESD, MAN2A2, FADS1, CFAP119, NEU1, PPM1G, KLRG1, TRIM74, APOM, BACE1, PCSK7, CETP, DDAH2, C4A, HHEX, SNX17, NDUFA13, FOSL2, VARS2, ATXN2L, ZNF664, CSGALNACT1, MAPRE1, PCBP4, AQR, NR1H3, SPEN, HDLBP, KRTCAP3, VKORC1, NFKBIL1
Column: 41467_2022_34016_MOESM4_ESM.xlsx-TG-Gene_ID
Caption: 24 traits (Ntotal ≈ 5,600,000 without adjusting for sample overlap across studies, Supplementary Data **1**)  Supplementary Data 1

Genes (62): SAPCD1, RWDD1, MAPKAPK2, CXCR1, IKZF3, ZBTB12, MMEL1, GPR25, FCMR, HLA-DQB2, IL18R1, HLA-DQA1, ATAD3C, HLA-DQA2, TAP1, DSE, APEH, HLA-DPB1, PRKAR2A, KIF21B, HLA-DOB, GSDMB, IL24, INPP5E, GPBAR1, CELSR3, RNPEPL1, PIM3, GPX1, CXCR2, HLA-DRB1, TAP2, CARD9, JAK2, TOP2A, DAG1, INAVA, ARPC2, SEC16A, MSH5, UBA7, SLC26A6, PARK7, ZGLP1, HLA-DRB5, AIF1, PFDN6, HLA-DQB1, VWA7, DLGAP3, ENTR1, TNFRSF14, PRXL2B, CUL2, CLIC1, DLD, TTC34, FKBPL, ORMDL3, NOTCH4, STMN3, AGPAT1
Column: 41467_2022_34016_MOESM4_ESM.xlsx-UC-Gene_name
Caption: 24 traits (Ntotal ≈ 5,600,000 without adjusting for sample overlap across studies, Supplementary Data **1**)  Supplementary Data 1

Genes (63): MAPKAPK2, CLIC1, FKBPL, ARPC2, GPBAR1, GPR25, VWA7, HLA-DPB1, HLA-DQA1, INAVA, AIF1, PFDN6, IKZF3, TAP2, ENTR1, KIF21B, CELSR3, APEH, STMN3, INPP5E, SAPCD1, HLA-DOB, PRKAR2A, HLA-DRB1, SLC26A6, ZBTB12, HLA-DRB5, ZGLP1, AGPAT1, FCMR, GPX1, QARS1, CARD9, PARK7, TOP2A, JAK2, HLA-DQB2, CUL2, IL24, ATAD3C, IL18R1, HLA-DQB1, DAG1, SEC16A, MMEL1, DLGAP3, UBA7, TNFRSF14, DSE, TTC34, PIM3, ORMDL3, CXCR1, TAP1, RNPEPL1, DLD, GSDMB, HLA-DQA2, NOTCH4, CXCR2, PRXL2B, RWDD1, MSH5
Column: 41467_2022_34016_MOESM4_ESM.xlsx-UC-Gene_ID
Caption: 24 traits (Ntotal ≈ 5,600,000 without adjusting for sample overlap across studies, Supplementary Data **1**)  Supplementary Data 1

Genes (40): IL27, POC5, PHKG2, ATXN2L, ZNF668, FBXO46, ETV5, CENPT, ZNF688, SPNS1, GTF3A, ATP2A1, FNBP4, NPIPB7, CLN3, H3C4, CYP17A1, AS3MT, HCN2, KNOP1, BCKDK, HSD3B7, SULT1A2, SGF29, MRPL51, INO80E, ZBTB38, MAPK3, TUFM, SAE1, SULT1A1, EIF3C, SETD1A, PABPC4, SH2B1, VKORC1, PAGR1, RAPSN, TSHZ2, RMC1
Column: 41467_2022_34016_MOESM4_ESM.xlsx-WCF-Gene_name
Caption: 24 traits (Ntotal ≈ 5,600,000 without adjusting for sample overlap across studies, Supplementary Data **1**)  Supplementary Data 1

Genes (39): GTF3A, HSD3B7, SULT1A1, FBXO46, AS3MT, ZNF688, ETV5, SH2B1, BCKDK, TUFM, HCN2, NPIPB6, H3C4, IL27, POC5, RMC1, RAPSN, SETD1A, SGF29, EIF3C, CLN3, VKORC1, SPNS1, MAPK3, CYP17A1, ATP2A1, SULT1A2, ZNF668, PHKG2, INO80E, FNBP4, TSHZ2, PABPC4, ZBTB38, ATXN2L, MRPL51, KNOP1, CENPT, SAE1
Column: 41467_2022_34016_MOESM4_ESM.xlsx-WCF-Gene_ID
Caption: 24 traits (Ntotal ≈ 5,600,000 without adjusting for sample overlap across studies, Supplementary Data **1**)  Supplementary Data 1

Paper: PMC9593997 (part 3 of 3)
